Paper: PMC4410767
Source: Rummagene, which extracts columns of genes from supplementary tables. Genes are given as human symbols even where the study used another organism, and not in the table's order.

Column: v1.xml-Table_1-SampleID
Genes (13): CDH1, CDH10, CDH11, CDH12, CDH13, CDH2, CDH3, CDH4, CDH5, CDH6, CDH7, CDH8, CDH9
